Paper: PMC10247496
Gene lists read by software from the paper's tables and supplementary files (Rummagene). Names were converted to human gene symbols, whatever the organism studied; row order is not kept.

Column: v1.xml-Table_1-Gene_Locus
Genes (10): CDH18 DAB1 DPP3 EPHA1 ERBB4 HORMAD2 NKAPL PTPRG RHOD SCGB1A1
